Paper: PMC11937261
Gene lists read by software from the paper's tables and supplementary files (Rummagene). Names were converted to human gene symbols, whatever the organism studied; row order is not kept.

Column: 41598_2025_Article_94862.nxml-Table_8-Scheme; 41598_2025_Article_94862.nxml-Table_10-Sample
Genes (10): ATP5PF F10 F11 F12 F2 F3 F5 F7 F8 F9
